Gene lists read by software from the paper's tables and supplementary files (Rummagene). Names were converted to human gene symbols, whatever the organism studied; row order is not kept.

Genes (49): ABCC6, ARG2, AURKA, BUB1, CD36, CDC25A, CDC6, CDCA2, CDK1, CEBPG, CHEK1, CORIN, DDIAS, DTL, ECT2, FAM13A, FAR1, HELLS, KCNIP4, KIF14, KIF20A, KIF23, LGALS3BP, LRRC17, MACROD2, MCM3, MELK, MSH2, NBN, NFIB, ORC6, PAICS, PGAM2, PLXNA4, PRC1, PRR11, RFC5, ROBO2, SARS2, SEC14L5, SHCBP1, SLC44A1, SRL, SULT1E1, TGFBR3, TIMELESS, TK1, TPX2, TRIP13
Column: 204_2016_1668_MOESM3_ESM.xlsx-miR-34a-3p-Unnamed_1
Caption: Supplementary material 3 (XLSX 401 kb)

Genes (58): ADGRL3, ANO4, ARRB1, BCL11A, BEND5, BIRC5, CCNE2, CDCA2, CDKN2C, COL13A1, CXXC5, DES, DOK6, EFEMP2, EFNB3, FHL2, FXYD6, G2E3, GTSE1, HEY2, HOXC6, IGFBP5, IL1R1, INF2, KCNK3, KCNN2, LDB3, MCM2, MCM7, MELK, MYH7, NCAPG2, NFIC, NOL3, PAPPA, PAQR8, PER3, PHIP, PIEZO1, PKIG, PPP1R16A, PRXL2B, QDPR, RAP1GAP2, RASGRP2, ROBO2, RORA, RRAD, S100A16, SCN5A, SDK1, SGCA, SHMT2, SIGIRR, TGFB1I1, TIPIN, TK1, ZNF367
Column: 204_2016_1668_MOESM3_ESM.xlsx-miR-486-3p-Unnamed_1
Caption: Supplementary material 3 (XLSX 401 kb)

Genes (1041): A1CF, AADAC, ABCB6, ABCF2, ABHD12B, ABHD5, ACAD9, ACHE, ACTG1, ACTR3C, ACTR8, ACVR2B, ADAM18, ADAM2, ADAM21, ADCY4, ADCY6, ADCY9, ADRA1A, AFF2, AGO4, AGPAT3, AGXT2, AHCY, AK2, AKR1B15, ALB, ALDH9A1, ALKAL1, ALKAL2, ALS2CL, AMFR, AMPD1, ANGEL2, ANGPTL1, ANKDD1A, ANKMY1, ANKRD29, ANKRD31, ANTXRL, ANXA1, AP3S1, APAF1, APOA2, APOB, ARAP2, ARB2A, ARFIP2, ARHGAP21, ARHGAP29, ARHGAP31, ARHGEF40, ARID1B, ARIH1, ARMC10, ARMC9, ARMCX1, ARMCX3, ARPP21, ARSA, ARSG, ASB4, ASF1A, ATOH7, ATP10B, ATP2C1, ATP5F1E, ATP6V0D1, ATP6V1D, ATP6V1E1, ATP6V1H, ATR, AUTS2, AVIL, B3GALNT2, B4GALT4, B9D1, BACE1, BARD1, BCL2L11, BCL2L13, BEX5, BLCAP, BLMH, BLNK, BLOC1S4, BMI1, BMP4, BMPER, BOLL, BPIFC, BPNT2, BRCA1, BRD10, BRDT, BUB1B, C11orf52, C11orf65, C11orf87, C17orf78, C18orf63, C19orf47, C1orf174, C22orf39, C2CD3, C8A, CAB39L, CABLES1, CACNG2, CALCB, CALHM2, CALU, CAMSAP2, CAPZA3, CASC3, CASP6, CASZ1, CBLL1, CC2D1B, CC2D2B, CCDC150, CCDC169, CCDC179, CCDC184, CCDC34, CCDC88A, CCL28, CCNH, CD163, CD163L1, CD200R1, CD209, CD300LF, CD48, CD58, CDH24, CDHR3, CDKL4, CELSR3, CENPH, CENPL, CENPQ, CENPW, CEP350, CETN3, CFAP276, CFAP300, CFAP61, CFHR1, CFHR2, CFHR5, CHAC1, CHCHD7, CHD8, CHGB, CHMP7, CHPF2, CHST4, CLEC4M, CLEC9A, CLIP4, CNBP, CNGA2, CNOT10, CNOT9, CNPY2, COA5, COL11A1, COL2A1, COL8A1, COMMD3-BMI1, CPAP, CPM, CPNE3, CPOX, CRACD, CRACR2A, CREG2, CRIP3, CRIPT, CRYL1, CRYZL1, CSDE1, CSF1, CSNK1A1, CSTF2T, CTNNA1, CUL4B, CXCL3, CXCR6, CYB5R4, CYFIP2, CYLD, CYP19A1, CYP2U1, CYTL1, CZIB, DAAM1, DARS1, DARS2, DAZAP2, DBT, DCUN1D3, DCUN1D4, DDHD2, DDX23, DDX43, DDX47, DDX51, DDX53, DDX59, DEFB121, DENND1B, DENND4B, DERL1, DHFR, DHFR2, DHX34, DHX57, DICER1, DIMT1, DIPK2B, DISP1, DLEU7, DLST, DMD, DNAH12, DNAH5, DNAI4, DNAJC10, DOCK1, DOK4, DPYSL3, DRD3, DRICH1, DSG1, DTD2, DUSP9, DYNC1LI2, DYNLT2, DYRK2, DZANK1, E2F3, E2F5, ECEL1, ECHS1, EDA, EDIL3, EDNRA, EFCAB5, EFCAB6, EFCAB9, EFEMP2, EFS, EGR2, EHF, EIF2AK4, ELOC, ELOVL2, EMC4, EMCN, EMP1, ENOPH1, ENPP2, ENPP4, ENTHD1, EP300, EPS15L1, ERI2, ERMN, ESRRG, ESYT2, EXD2, EYA2, FAIM, FAM167A, FAM184A, FAM91A1, FANK1, FAS, FASTKD1, FBXL15, FBXO9, FBXW10, FBXW10B, FCAMR, FCRL1, FCRL4, FGA, FGD4, FHIP1A, FHIP2A, FKBP11, FKBP3, FLT4, FNBP1, FOLH1, FOXA1, FOXF2, FOXO3, FPR2, FREM2, FRMD3, FRMPD3, FRMPD4, FSTL5, FXR1, FZD6, GABRA3, GABRB2, GABRG1, GALNT3, GAMT, GAPVD1, GATB, GBP5, GCNA, GCNT3, GDA, GDE1, GDF15, GDF5, GDPD3, GEN1, GFRA1, GGH, GGT7, GIMD1, GIT2, GJB4, GLIPR1, GLT6D1, GLUD1, GNAL, GNE, GNL3L, GNPNAT1, GOLM1, GOT2, GPAM, GPBP1, GPHRA, GPHRB, GPKOW, GPR160, GPR50, GREB1, GRHL3, GRK5, GRM3, GRXCR2, GSDME, GSG1, GSTA3, GSTZ1, GTF2H1, GTF2I, GZMK, H1-2, H1-6, HACL1, HAO1, HAPLN1, HAVCR2, HBEGF, HDAC5, HFM1, HHIP, HILPDA, HLA-DOB, HMGN3, HNRNPH1, HNRNPH2, HNRNPL, HNRNPR, HORMAD1, HOXA4, HOXC4, HPS3, HRH2, HRNR, HS2ST1, HSPA8, HTN1, HYAL3, ICOS, IGFBP1, IGHMBP2, IL17C, IL25, INPP1, INPP5K, IQCH, IQGAP3, ITGA9, ITIH2, JADE1, JAKMIP3, JOSD1, KAT6B, KBTBD13, KCNK7, KCNMA1, KCNMB3, KCNT2, KCTD14, KCTD21, KDM5D, KDM6A, KEAP1, KIAA0319, KIAA0319L, KIAA1958, KIF24, KIFC1, KIFC2, KLHDC4, KLHL11, KLHL22, KLHL32, KLK13, KLK2, KLRC4, KLRD1, KPNA5, KRAS, KRIT1, KRT26, KRT6A, KRT6B, KRTAP2-2, KRTAP4-1, KYNU, L3MBTL3, LAMA1, LDB2, LDHB, LEKR1, LEMD3, LEUTX, LGR4, LHCGR, LHX8, LIMK2, LIN7A, LIPT1, LMNB1, LMNTD2, LMX1B, LNPK, LOC100653133, LPAR1, LPCAT2, LPXN, LRIG1, LRRC39, LRRFIP1, LRRIQ3, LRRK2, LRRTM2, LSM11, LUZP4, LVRN, LY6G5C, LYL1, LYN, LYST, LZTS2, MACIR, MAD1L1, MAGEF1, MAGI3, MANEA, MAOA, MAP2K6, MAP3K20, MAP3K3, MAP7, MAPK3, MAT2A, MAT2B, MBIP, MBLAC2, MCOLN2, MCOLN3, MCTS1, MEA1, MED9, MELK, METTL18, METTL25, METTL25B, MEX3A, MEX3C, MFSD11, MGAM, MIA3, MIDEAS, MIER1, MINDY3, MIPOL1, MIS12, MLLT10, MMD, MMP28, MOCS2, MPEG1, MRM2, MROH9, MRPL15, MRPL36, MRPL43, MSL2, MTCH2, MTFR2, MTMR1, MTMR10, MTPN, MTR, MTRF1, MTRR, MTSS1, MUC13, MX2, MYB, MYCBP2, MYLK2, MYO16, MYO18B, N4BP2L1, NAA15, NAA20, NAB1, NACC2, NAT10, NAXE, NCALD, NDNF, NDUFA13, NDUFA5, NDUFAF6, NDUFC2-KCTD14, NDUFS2, NEB, NEMF, NEMP2, NEUROG1, NFE2L2, NFIB, NFYC, NHLH2, NIN, NIPAL2, NIPSNAP2, NKIRAS1, NLN, NLRC4, NMI, NOL4L, NOPCHAP1, NOS1, NOVA1, NPHP1, NPTN, NR2C1, NR2C2, NRAS, NRCAM, NREP, NRM, NTNG1, NUCLEOLIN, NUDC, NUDT16L1, NUFIP2, NUMB, NUP62CL, NUP93, NVL, OAZ3, OGDH, OLR1, OOSP2, OR10W1, OR4D6, OR4X2, OR51I2, OR5AK2, OR6F1, OSBPL11, OTUD3, OTULIN, P2RY11, PACRG, PADI6, PAIP2, PAM, PANX1, PAPOLG, PARVA, PAXIP1, PBDC1, PCDH15, PCDH7, PCDHB6, PCDHB8, PCED1A, PCK1, PCMT1, PCMTD2, PDC, PDCD11, PDCD5, PDE3A, PDE4D, PDF, PDHB, PDLIM5, PDSS1, PEBP4, PELI3, PELO, PEX11B, PFKFB3, PFN2, PGBD2, PGLYRP2, PGM5, PHACTR4, PHF20L1, PHF21A, PHF3, PHKA1, PHKB, PHTF2, PIGH, PIK3C2B, PIK3CA, PIK3R1, PIK3R3, PIWIL1, PIWIL3, PKD1L1, PKD2L2, PKN3, PLAA, PLCL2, PLXDC1, PLXNA4, PML, PMP2, PNKD, PNLIP, PNMA1, PNPLA4, PNPLA8, POC1A, POGZ, POLB, POLG2, POLR3K, POLRMT, POM121, POM121C, POSTN, PPAN-P2RY11, PPCS, PPM1A, PPM1K, PPP1R14B, PPP1R3C, PPP2R3C, PPP3CC, PPP6R3, PRAG1, PRAMEF1, PRDM10, PRDM15, PRDX2, PRELID3B, PRKAB2, PRKAR1B, PRKD1, PRKRA, PRMT9, PRPF3, PRR5L, PRRX1, PRSS35, PRSS37, PSMA1, PSMA2, PSMD12, PTCHD3, PTGER3, PTGS2, PTPRH, PTTG1, PTTG2, PUM2, PUS10, PUS7L, PWWP2A, PYGB, PYGO1, RAB15, RAB28, RAB36, RAB38, RABGGTB, RAD21, RAD50, RAD52, RAI14, RAPGEF1, RB1, RBL1, RBM26, RBM39, RBM44, RBM8A, RDH16, RDM1, RECQL, REPS2, REV3L, REXO2, RFESD, RFTN2, RFX2, RFX3, RGS14, RGS7BP, RHCG, RHOQ, RHOU, RIOK1, RIPK2, RIT1, RMDN2, RNASE7, RNASEH2B, RNF133, RNF157, RNF17, RNF34, RNLS, RORB, RPL13A, RPL31, RPL6, RPP14, RPS24, RPS3, RPS6KC1, RRM1, RSF1, RSRC1, RTF1, RTF2, RTL8C, RUNX1, S100Z, SALL1, SAP30L, SAXO6, SCCPDH, SCMH1, SCN2A, SCPEP1, SDCBP, SDF2, SEC14L2, SEC24B, SEH1L, SELP, SEMA3A, SEMA4G, SERINC4, SERP1, SERPINB8, SERPINE2, SERPINI1, SERPINI2, SETD5, SETDB2, SETMAR, SF3A3, SFMBT1, SH3KBP1, SHOX, SIGLEC15, SKAP2, SKP2, SLAIN1, SLBP, SLC14A1, SLC16A4, SLC17A8, SLC20A1, SLC22A16, SLC25A12, SLC25A20, SLC25A28, SLC25A31, SLC25A36, SLC26A7, SLC28A1, SLC35E3, SLC35G3, SLC37A3, SLC47A2, SLC6A1, SLC7A1, SLC9C1, SLIRP, SMAD5, SMCO2, SMG6, SMIM7, SMURF1, SNAPC5, SNTG1, SNX2, SNX3, SOCS2, SOD2, SOX5, SP140, SPAG16, SPARCL1, SPAST, SPATA31D3, SPATA31D4, SPDYA, SPIDR, SPIN2A, SPIN2B, SPINDOC, SPPL3, SPRED1, SPRY1, SPRY2, SRA1, SREK1, SRGAP2, SRP72, SS18, SSPN, SSTR3, SSX2IP, ST6GALNAC3, STAT5B, STATH, STRAP, STX19, STX8, STXBP1, STXBP4, SUFU, SUPT20H, SURF6, SYBU, SYN2, SYNJ1, SYPL1, SYTL4, TAF4B, TBC1D23, TBC1D31, TBC1D7, TBCA, TBK1, TBX15, TBX21, TC2N, TCAF2, TCF15, TCOF1, TDRD5, TECPR2, TEFM, TEK, TENT5D, TESPA1, TEX22, TEX29, TEX30, TGFB2, TIMM9, TIPIN, TJAP1, TJP1, TJP2, TLCD5, TM4SF18, TMEM106B, TMEM128, TMEM131L, TMEM14A, TMEM168, TMEM17, TMEM176A, TMEM179B, TMEM181, TMEM200C, TMEM204, TMEM244, TMEM38B, TMEM41B, TMEM43, TMEM50B, TMEM64, TMEM87A, TMEM9, TMPRSS11A, TMTC4, TMX1, TNFAIP6, TNFSF15, TNIP2, TOM1L1, TOR1AIP2, TPGS2, TPRKB, TRAFD1, TRDN, TRIM44, TRIM52, TRIM59, TRMT13, TROAP, TSHZ1, TSPAN16, TSPAN6, TSPYL1, TTC14, TTC9, TTK, TUBE1, TXLNA, TYR, UBA2, UBAC1, UBAP2L, UBE2R2, UBR5, UGT2B15, ULK4, UPF1, UQCRFS1, USP24, USP29, USP38, USP9X, USP9Y, VAC14, VAV3, VDAC2, VIL1, VMP1, VN1R1, VOPP1, VPS13A, VPS54, VPS8, VRK2, WASF1, WASHC4, WASHC5, WDCP, WDR11, WDR19, WDR20, WDR33, WDR44, WDR45B, WDR47, WDR49, WDR5B, WHAMM, WRN, WWOX, XPC, XRCC6, YBX3, YIPF4, YWHAH, YY2, ZBBX, ZBTB14, ZC2HC1B, ZC3H11D, ZCCHC13, ZDHHC21, ZFAND4, ZFP42, ZFP69B, ZFYVE16, ZMYM6, ZNF140, ZNF17, ZNF174, ZNF207, ZNF214, ZNF226, ZNF239, ZNF268, ZNF311, ZNF333, ZNF407, ZNF41, ZNF420, ZNF451, ZNF474, ZNF486, ZNF507, ZNF521, ZNF527, ZNF544, ZNF559, ZNF568, ZNF571, ZNF585B, ZNF625, ZNF655, ZNF675, ZNF69, ZNF696, ZNF708, ZNF711, ZNF740, ZNF777, ZNF852, ZNG1A, ZNG1B, ZNG1E, ZNG1F, ZPBP2, ZPLD1, ZYG11A
Column: 204_2016_1668_MOESM3_ESM.xlsx-miR-212-3p-hsa-miR-212-3p
Caption: Supplementary material 3 (XLSX 401 kb)

Genes (23): BARD1, BUB1B, CCDC34, CENPH, CENPW, COL8A1, DMD, EDNRA, EFEMP2, GGH, HAPLN1, HILPDA, IQGAP3, MELK, NFIB, NREP, PLXNA4, SLC7A1, TIPIN, TTK, TUBE1, ULK4, WWOX
Column: 204_2016_1668_MOESM3_ESM.xlsx-miR-212-3p-Unnamed_1
Caption: Supplementary material 3 (XLSX 401 kb)

Genes (1144): ABCA9, ABCB6, ABCC3, ABCD2, ABCG1, ABHD4, ABI2, ABRA, ACBD7, ACP3, ACTA2, ACTL6A, ACVR2B, ADAMTS15, ADAT2, ADCY5, ADCY6, ADGRE2, ADGRL2, ADIPOQ, ADM5, AGBL1, AGBL2, AGMAT, AGR2, AIFM1, AIG1, AIMP2, AK8, AKR1A1, AKR1B10, AKR1B15, AKT1S1, ALDH1A2, ALDOC, ALG1, AMIGO2, ANGEL2, ANGPTL2, ANKIB1, ANKRD37, ANKRD40, ANKRD53, ANKRD65, ANKS1B, AP4S1, APCS, APOB, APOC3, AQP7, AR, ARHGAP11A, ARHGAP11B, ARHGAP30, ARHGEF10, ARHGEF37, ARL10, ARL17B, ARMC7, ARPC3, ARPP21, ARV1, ASB11, ASB16, ASCC1, ASIC2, ASS1, ATAD3B, ATAT1, ATG16L2, ATP10A, ATP10D, ATP1B4, ATP2C1, ATP5F1D, ATP6V0C, ATP6V0D1, ATP6V1A, ATRAID, AZU1, B4GALT3, BAG1, BAK1, BAP1, BBS12, BBS5, BCAP29, BCAR1, BCL2, BCL6, BEAN1, BIN2, BIRC7, BLID, BLOC1S5, BMPR1A, BOK, BOLA2, BRF2, BSPRY, BTBD2, BTBD3, BTBD8, BTD, BTN2A2, BZW1, C11orf24, C15orf40, C16orf95, C1QL3, C2orf78, C7orf33, CA14, CA9, CAB39L, CACNA2D1, CACNA2D2, CALD1, CALHM6, CAMK1G, CAMK2B, CAMK4, CAMKK2, CANX, CAPRIN2, CAPS2, CARD10, CARD18, CASP9, CCDC152, CCDC158, CCDC40, CCDC60, CCDC77, CCDC88B, CCL28, CCM2L, CCND2, CCNDBP1, CCNK, CCNL1, CCNL2, CCNYL1, CD200, CD300E, CD320, CD36, CD40, CD79B, CD96, CD99L2, CDC14A, CDC25B, CDCP2, CDH12, CDH16, CDH18, CDH5, CDK4, CDK6, CDKL2, CEACAM19, CEACAM20, CENPU, CEP112, CEP192, CEP250, CEPT1, CERT1, CFAP210, CFAP36, CFAP53, CFAP69, CHAF1A, CHCHD1, CHD4, CHEK1, CHGB, CHM, CHRM5, CHRNB3, CHST15, CHSY3, CIBAR1, CIMAP2, CISH, CKMT2, CLDN23, CLEC10A, CLEC2D, CLEC4A, CLHC1, CLIC2, CLPSL1, CLRN2, CMTM5, CNGB1, CNOT6, CNTF, COPS2, COPS7B, COQ10A, CORO2A, COX10, COX4I1, CPA6, CPLANE1, CPSF4, CPT1B, CPT2, CRISP1, CRISP2, CRTC3, CRYBB1, CRYZL1, CSF1R, CSF3, CSN2, CST3, CTDSP2, CTNNA3, CUL4B, CUL5, CXADR, CXorf38, CYB5R5, CYP27B1, CYRIB, CYSLTR1, DAG1, DAGLB, DAOA, DBF4B, DBNDD1, DBT, DCAF15, DCD, DCK, DCLK2, DCLRE1B, DCP1B, DDO, DDR2, DDX50, DDX55, DEFA1, DEFA1B, DEFA3, DEPDC5, DHRS12, DIP2A, DMKN, DMRTC1, DMRTC1B, DMRTC2, DNAJB14, DNASE1, DNASE1L3, DNM1, DNPEP, DPCD, DPF3, DPP9, DPY30, DQX1, DRAM2, DRD3, DRG1, DRP2, DSC1, DUSP6, DUSP9, DUT, DVL3, DYNC1I1, DYNLL2, DZANK1, DZIP1, E2F8, EBP, ECHDC3, ECT2, EEF1B2, EIF2S1, EIF3E, EIF3K, EIF5A, ELANE, ELOA, ELOVL6, ELP6, EMC3, EMILIN3, EML6, ENOSF1, ENTPD1, ENTPD6, ENTREP3, EPB41L5, EPHA4, EPHB1, ERGIC3, ERI2, ERVFRD-1, ESM1, ESR2, ESRRG, ETNK1, ETV1, ETV4, ETV5, EXOC3L4, EYA3, F11R, F13A1, FAM107B, FAM120C, FAM124B, FAM131A, FAM149A, FAM168B, FAM186A, FAM199X, FAM209B, FAM216A, FAM221A, FAM221B, FAM3B, FANCB, FBH1, FBXO24, FBXW10B, FCF1, FCHO2, FCRL2, FETUB, FGF12, FGF6, FITM1, FKBP11, FKBP1A, FMC1-LUC7L2, FNDC3B, FOXD3, FOXI1, FPR2, FPR3, FREM2, FRMPD4, FSD1L, FTSJ3, FUCA1, FUT8, FYN, G6PC3, GABRB3, GALNT6, GAN, GARNL3, GBA1, GCC1, GDF10, GDF9, GDPGP1, GEMIN8, GFRA2, GIT2, GJA5, GK5, GLB1, GLB1L, GLB1L3, GLIPR1L1, GLRX3, GLT8D1, GLUL, GMDS, GNAI3, GNAT2, GNAT3, GNB3, GNE, GNPTAB, GOLGA6C, GOLGA8A, GOLGA8B, GOLGA8H, GOLGA8K, GOLGA8M, GOLGA8O, GOLGB1, GOLIM4, GOSR2, GPAT4, GPHA2, GPI, GPR171, GPR37L1, GPR52, GPRASP3, GPS2, GRAMD1B, GRIK1, GRPR, GRSF1, GSPT1, GSPT2, GSTCD, GSTM3, GSTM4, GSTM5, GSTP1, GTF3C5, GYPC, GYPE, GYS2, H4C8, HADH, HAS3, HBB, HBD, HCN2, HCRTR2, HDAC11, HDAC8, HEATR4, HEBP1, HECTD4, HERC3, HGSNAT, HHIPL2, HID1, HIGD1B, HKDC1, HLA-DMA, HLA-DOA, HLA-DQA2, HNRNPDL, HNRNPH2, HOXC5, HPS1, HRG, HSCB, HSPA8, HSPB7, HSPB8, HTATIP2, HTR3B, HYOU1, IARS1, ICAM1, IFIT1B, IFNGR1, IGF2R, IGSF10, IL23R, IL4R, ILK, INHA, INPP5B, INPPL1, INTS9, INVS, IP6K2, IQCF1, IRAG2, IRS2, IST1, ITGA11, ITPKB, IZUMO1, JADE3, JAKMIP1, JAML, KATNAL2, KCNH8, KCNJ6, KCNMB2, KCNS3, KDELR3, KERA, KIAA1328, KIAA1549L, KIAA1614, KIF14, KIF21A, KIF3B, KIF5B, KLF12, KLHDC2, KLHDC3, KLHL10, KLHL7, KLHL8, KLK14, KLRC2, KLRC4, KPRP, KRT3, KRT37, KRT6C, KRT71, KRTAP12-1, KRTAP26-1, KRTAP3-3, L3MBTL4, LAIR2, LAMB2, LANCL1, LANCL3, LCAT, LCTL, LDHB, LDHC, LIG3, LILRB3, LIMCH1, LIPI, LMNB2, LMO2, LONRF3, LPIN2, LPL, LRP11, LRRC17, LRRC74A, LSM12, LTB, LUC7L2, LUZP2, LY6D, LYPD5, LYPD6B, LYSMD4, MAB21L1, MAB21L3, MAGEA1, MAGEA2, MAGEA2B, MAML1, MAP3K3, MATN1, MCM4, MCM8, MCRS1, MCU, MED10, MED14, MEGF8, MEP1A, METAP1D, METTL1, METTL27, METTL6, METTL9, MFSD1, MGMT, MGP, MITF, MKRN2, MKRN2OS, MMP13, MMP2, MMP8, MOAP1, MOCS3, MOGAT1, MOGAT2, MORC2, MORF4L2, MPPE1, MPPED2, MRGPRX2, MROH7, MROH8, MRPL45, MRPL9, MS4A15, MSMB, MSMO1, MSR1, MTDH, MTHFS, MTO1, MTSS1, MTX1, MTX2, MUC20, MUTYH, MYCT1, MYL1, MYL12A, MYL3, MYO15A, MYO1B, MYO9A, MYOZ3, N4BP2L1, NAA16, NAA40, NDST1, NDUFS2, NEB, NECAP1, NEDD4, NEK11, NEK2, NEMP2, NFATC3, NGDN, NHSL1, NIBAN1, NLGN3, NMB, NMNAT1, NOL12, NOL4L, NOTCH2, NOX4, NPY1R, NPY5R, NR0B2, NR1D2, NR1H3, NR2E1, NR3C1, NR4A2, NR5A2, NRAP, NRIP3, NRN1, NRXN1, NRXN3, NSA2, NSD2, NSMCE3, NSUN6, NT5C2, NT5DC4, NTNG2, NTPCR, NTSR1, NUCB2, NUDT19, NUFIP1, NUGGC, NUPR1, OGDHL, OLFM2, OLFM3, OR10A5, OR10C1, OR13C8, OR2H1, OR56B4, OR7C1, OR8B12, ORAI2, OS9, OSR1, OSTCP2, OTUD3, OVOL2, OVOL3, P2RX3, P2RY10, PABPC5, PACC1, PADI2, PAPSS2, PAQR6, PAX5, PCCB, PCGF1, PCIF1, PCLAF, PCMTD1, PCMTD2, PCNT, PCSK6, PCYT1A, PDCD2, PDE4DIP, PDE6G, PDE8A, PDE9A, PDHB, PDILT, PDLIM1, PDLIM2, PDLIM4, PDZD11, PDZK1IP1, PDZRN3, PEG3, PELO, PELP1, PEX11A, PEX13, PFKP, PGAM1, PGBD4, PGK2, PGR, PHB1, PHC2, PHF5A, PHLDB3, PHLPP2, PHOSPHO1, PI4K2B, PIGY, PIGZ, PIK3AP1, PILRA, PIMREG, PINLYP, PIP, PITPNB, PLA2G4C, PLAG1, PLAUR, PLEKHG2, PLET1, PLIN4, PLP2, PLPP5, PLS3, PM20D2, PMM1, PMPCA, PNPT1, POLB, POLE, POLM, POLR1F, POLR1H, POLR3A, POLR3G, POLR3H, POP5, POPDC1, POT1, PPARG, PPCS, PPP1R15A, PPP1R15B, PPP5C, PPP6R2, PPRC1, PPWD1, PRAMEF11, PRAMEF15, PRAMEF20, PRAMEF4, PRAMEF5, PRAMEF6, PRAMEF9, PRDM5, PRDM8, PRDX3, PRIM1, PRKAR2A, PRKCZ, PRKN, PRMT9, PRPF18, PRPF4, PRPF8, PRR23E, PRR5-ARHGAP8, PRSS33, PRSS58, PRUNE1, PSEN1, PSENEN, PSMA5, PSMB6, PSMD10, PSME3IP1, PSPH, PTCH1, PTCHD4, PTPRG, PTPRN2, PTS, PTTG1, PYCR2, QDPR, QRICH2, QTMAN, R3HDM2, RAB1A, RAB42, RAB4B, RABEP1, RABL6, RAG2, RALYL, RANBP10, RASA1, RASGRF1, RBFOX1, RBFOX3, RBM15B, RBM23, RBM24, RBM3, RBM34, RBMS3, RBMX, RBP2, RC3H2, RCC1, RDH12, REG1A, REG1B, REM1, REP15, RFC5, RFESD, RFPL4A, RFPL4AL1, RGMB, RGPD8, RGS7, RHBDD1, RHBDL2, RHOG, RIMKLB, RIMS3, RITA1, RLBP1, RNF128, RNLS, RPAIN, RPL13A, RPL28, RPL36A-HNRNPH2, RPS2, RPS26, RPS29, RPSA, RPTN, RSPH14, RSPO2, RTN4IP1, RXYLT1, SAP30BP, SAR1B, SAT2, SCAF4, SCAND3, SCHIP1, SCN2A, SCN3A, SCN7A, SCN9A, SCOC, SCPEP1, SDAD1, SDCCAG8, SDE2, SEC14L3, SEC24C, SEC62, SEMA6A, SENP2, SERINC3, SERPINA1, SERPINA10, SERPINB2, SERPINE3, SFMBT1, SFSWAP, SFTPA1, SFTPA2, SGK2, SGSM1, SH2D1A, SH3D19, SIRPG, SLAIN1, SLC11A2, SLC16A12, SLC16A14, SLC17A6, SLC25A37, SLC26A7, SLC27A2, SLC2A10, SLC30A3, SLC31A1, SLC35E1, SLC35E4, SLC38A3, SLC39A6, SLC39A9, SLC43A2, SLC43A3, SLC44A2, SLC45A4, SLC49A4, SLC4A1, SLC52A1, SLC5A12, SLC5A6, SLC60A1, SLC75A1, SLC7A6, SLC7A7, SLCO2A1, SLCO4A1, SLMAP, SLX4, SMC6, SMCO1, SMG7, SMIM17, SMOC1, SMPD2, SMPD4, SND1, SNRNP200, SNRNP27, SNTB1, SOCS5, SPACA3, SPATA20, SPATA22, SPATA31A6, SPATA45, SPATA7, SPHK1, SPIN2A, SPIN2B, SPRR1A, SPRTN, SPTBN4, SPTSSB, SSMEM1, SSPN, SSTR1, ST20-MTHFS, ST6GALNAC2, ST6GALNAC3, STAT1, STK26, STK32C, STKLD1, STON2, STX3, STXBP6, SUFU, SUGP1, SUMF1, SYDE2, SYNJ2BP, SYS1, SYT17, SYT2, TACR2, TAL2, TANK, TARM1, TAS2R13, TBC1D30, TBCD, TBX19, TBX22, TCEA2, TCEA3, TCEAL7, TCL1A, TCTA, TDRKH, TECPR2, TENT2, TENT4A, TEX19, TEX264, TFAP2D, TFCP2, TFPI, TFR2, TGFBI, TGIF1, THOC5, TIMM23B, TIMMDC1, TKFC, TLE6, TLL1, TLL2, TM9SF1, TMEM102, TMEM106A, TMEM120B, TMEM127, TMEM139, TMEM14A, TMEM163, TMEM192, TMEM219, TMEM234, TMEM266, TMEM273, TMEM38A, TMEM45B, TMEM51, TMEM63C, TMEM70, TMEM79, TMF1, TNFAIP6, TNMD, TNNC1, TNPO1, TNRC6A, TP53AIP1, TP53I3, TP53TG5, TPGS2, TPI1, TRAP1, TRAPPC4, TRERF1, TRIM10, TRIM11, TRIM14, TRIM2, TRIM25, TRIM29, TRIM59, TRIM63, TRIM73, TRIM74, TRMT61A, TRPC5OS, TSC2, TSHZ3, TSLIG2, TTC14, TTC27, TTC5, TTC7B, TTC8, TTLL1, TTLL10, TUBGCP3, TUSC2, TXLNA, UBE2U, UBQLN3, UBR5, UBTD2, UBXN10, UCHL1, UCHL5, UFSP1, UGT1A7, UGT1A8, UGT2A3, UNC119B, UNC5B, UNC80, UQCRQ, USF2, USP19, USP28, USP53, USP8, UTY, VASH2, VASN, VAT1L, VAV1, VIL1, VMA22, VPS26A, VPS50, VPS8, VXN, WARS2, WASF1, WASHC5, WDR13, WDR26, WDR3, WDR47, WDR55, WDR6, WDR91, WNT2, WSCD1, XPO6, XRCC4, XRCC5, XYLB, YTHDC1, YY1AP1, ZBED2, ZBED3, ZBED5, ZBTB26, ZBTB7C, ZBTB8A, ZC2HC1A, ZC3HAV1, ZDHHC19, ZDHHC2, ZFAND6, ZFYVE16, ZMYM1, ZMYM3, ZMYND19, ZNF236, ZNF276, ZNF280D, ZNF283, ZNF347, ZNF365, ZNF391, ZNF436, ZNF471, ZNF518A, ZNF555, ZNF594, ZNF625, ZNF655, ZNF684, ZNF697, ZNF7, ZNF705B, ZNF705G, ZNF729, ZNF785, ZNF79, ZNF93, ZNF99, ZPBP2, ZRANB1, ZSCAN29, ZSWIM3
Column: 204_2016_1668_MOESM3_ESM.xlsx-miR-4423-3p-hsa-miR-4423-3p
Caption: Supplementary material 3 (XLSX 401 kb)

Genes (31): AIG1, ALDOC, ATP1B4, BCAP29, CACNA2D2, CD36, CENPU, CEP192, CHAF1A, CHEK1, CTNNA3, DDR2, E2F8, ECT2, FGF12, FITM1, GJA5, KIF14, LPL, LRRC17, MYL3, NEK2, NRAP, NUPR1, PCLAF, PIMREG, PLP2, PRIM1, QDPR, RFC5, TMEM139
Column: 204_2016_1668_MOESM3_ESM.xlsx-miR-4423-3p-Unnamed_1
Caption: Supplementary material 3 (XLSX 401 kb)

Paper: PMC5104806 (part 4 of 7)
